Paper: PMC13749724
Gene lists read by software from the paper's tables and supplementary files (Rummagene). Names were converted to human gene symbols, whatever the organism studied; row order is not kept.

Column: v1.xml-Table_4-Gene; RA-OLF-D6RA07929F-s001.pdf-3-Gene; RA-OLF-D6RA07929F-s001.pdf-4-Gene; RA-OLF-D6RA07929F-s001.pdf-10-Gene; v2.xml-Table_4-Gene; and 3 more
Genes (10): ESR1 EP300 PTGS2 ERBB2 EGFR PPARG STAT3 GSK3B CASP3 BCL2
